Paper: PMC7360827
Gene lists read by software from the paper's tables and supplementary files (Rummagene). Names were converted to human gene symbols, whatever the organism studied; row order is not kept.

Column: fgene-11-00697.nxml--Code
Caption: the Descriptors and Date Standard for Common Bean (Phaseolus vulgaris L.) (Wang et al., **2**)  Variable sets and 16 observed common bean qualitative characters, codes, measurement units, and measurement proceduresHPGHPHASTLSCSCWPCSPSPAPSSSSCCSSCCSSCHC
Genes (9): CS, HP, LBR, LIAS, PC, SERPINB3, SFTPA1, TCN1, TFF2
